Paper: PMC10590966 (part 1 of 2)
Source: Rummagene, which extracts columns of genes from supplementary tables. Genes are given as human symbols even where the study used another organism, and not in the table's order.

Column: mmc3.xlsx-Ctrl24h-RefSeq_git
Caption: Table S2: Substitutions observed in the host cellular transcriptome (mock and infected with SARS-CoV-2 variants)
Genes (1127): AAK1, AASDH, AASS, ABCC1, ABCC3, ABCC5, ABHD18, ABI1, ABL2, ABRAXAS1, ACER3, ACO1, ACOT9, ACOX1, ACSBG2, ADAP2, ADAR, ADAT1, AFF4, AFG2A, AHR, AJUBA, AK3, AKR1B10, AKR1B15, AKR1C1, AKR1C3, AKT3, ALDH16A1, ALDH7A1, ALPK2, ANAPC16, ANKRA2, ANKRD10, ANKRD40, ANP32A, ANXA1, ANXA2, AP1S3, AP5B1, AP5S1, APAF1, APBA3, APC2, APOBEC3C, APOBEC3G, APOL1, APOL6, APOOL, ARHGEF28, ARIH1, ARIH2, ARL6IP5, ARMC10, ARMC9, ARPC1A, ARPC1B, ARPC2, ARRDC2, ARSB, ARSD, ARSJ, ARSL, ASAP1, ASAP2, ASB1, ASL, ASPH, ATAD3B, ATF7IP, ATG10, ATG12, ATG14, ATP8B3, ATXN3, AUH, AURKA, AVL9, BABAM1, BABAM2, BAZ1B, BBIP1, BCKDHB, BCL2L13, BFAR, BIVM, BKGD, BNIP2, BPNT1, BPTF, BRD1, BRI3BP, BTD, C11orf58, C14orf119, C15orf40, C16orf46, C17orf58, C17orf67, C19orf12, C1RL, C1orf159, C21orf58, C3, C4BPA, C9orf85, CA13, CABIN1, CADPS2, CALM1, CALM2, CAPZA1, CASD1, CASK, CASP10, CASP8, CBX3, CBX5, CC2D1B, CC2D2A, CCAR1, CCDC125, CCDC127, CCDC158, CCDC198, CCDC28A, CCDC43, CCDC50, CCDC57, CCDC80, CCNG1, CCNYL1, CCP110, CCS, CCT4, CD46, CD70, CDC5L, CDK10, CDKL1, CDKL2, CDT1, CELF1, CENPK, CENPN, CEP104, CEP19, CEP20, CEP70, CEP78, CEP89, CEP97, CERS4, CFAP418, CFI, CFLAR, CGAS, CHD9, CHEK1, CHFR, CHKA, CHRNG, CIBAR1, CIZ1, CLDN12, CLHC1, CLINT1, CLIP1, CLMP, CLN8, CLNS1A, CLPB, CLPX, CMC2, CNOT1, COG3, COG7, COLEC10, COPB1, COPS5, COQ4, COX15, COX18, COX7A2, COX7B, CPSF2, CPSF3, CRCP, CRPPA, CSNK1A1, CSNK1D, CSNK2A2, CSTF1, CTDSPL2, CTNNB1, CTSA, CTSB, CTSS, CWF19L1, CYCS, CYP20A1, CYP2U1, CYRIB, D2HGDH, DAG1, DAP3, DAPK2, DCAF16, DCAKD, DCBLD2, DCDC2, DCLRE1C, DCP2, DCTN5, DCUN1D4, DDX19A, DDX52, DDX6, DDX60L, DEK, DENND10, DENND1C, DENND4C, DENND5B, DESI1, DFFA, DGKH, DGLUCY, DHDDS, DHFR, DHFR2, DHODH, DHTKD1, DHX9, DIS3, DIXDC1, DLC1, DMAC2L, DMGDH, DMTF1, DNAAF10, DNAAF5, DNAJC21, DNAJC22, DNAJC24, DNAL1, DNM1, DNMT3A, DNPEP, DOC2A, DPY19L4, DPY30, DPYD, DRC9, DTWD2, DUSP12, DUSP19, DUSP3, EARS2, ECHDC2, EEF1AKMT2, EEF1D, EFCAB11, EFHC1, EHD1, EID2B, EIF2AK2, EIF2S3, EIF3A, EIF3L, ELF1, ELF2, ELN, ELP2, ELP3, ELP6, ENOSF1, ENSA, ENTPD6, EPB41L2, ERGIC2, EXOG, EXOSC2, EXOSC6, EXT2, EZH2, F11R, FAABTP, FAAP24, FAF2, FAHD1, FAM168B, FAM20B, FAM3C, FASTKD4, FBH1, FBXL18, FBXL2, FBXL20, FBXO17, FBXO32, FBXW8, FCF1, FGFR1, FHL2, FIGN, FITM2, FLNB, FN1, FNTA, FOXK1, FOXK2, FPGS, FXR1, GAS2L3, GATC, GATD1, GBP4, GCC2, GCN1, GCNT3, GDPD1, GEMIN6, GFOD2, GFPT1, GGA2, GGCX, GGNBP2, GIGYF2, GINS1, GIT2, GJC1, GK5, GLG1, GLS, GMCL1, GMPS, GNB4, GNE, GNL3, GNL3L, GNPNAT1, GOLGA3, GOLGA4, GOLPH3L, GON4L, GPALPP1, GPATCH2, GPN2, GPR157, GRHPR, GRSF1, GSR, GSS, GSTCD, GTF2H2, GTF2H3, GTF2IRD1, GTPBP10, GTSE1, GXYLT2, H2AZ2, H6PD, HAPSTR1, HAUS2, HAUS6, HEATR3, HECTD4, HERC4, HERPUD1, HILPDA, HINFP, HINT1, HINT2, HLCS, HNRNPA1L2, HNRNPLL, HOGA1, HOOK3, HP1BP3, HRH1, HSD11B1L, HSD17B14, HSF1, HSP90B1, HSPA4L, HSPD1, HSPG2, HUWE1, HYCC2, IAH1, ICE2, ICMT, IFIT1, IFNAR1, IFNAR2, IFT22, IFT52, IFT56, IGFBP7, IL17RB, IL4R, IL6ST, IMMP2L, IMPA1, ING5, INIP, INPP5B, IRAK4, ITCH, ITGA3, ITGAX, ITGB3, ITPR2, IVD, JMJD6, JMY, JRK, KANSL1L, KAT8, KATNBL1, KCTD3, KDELR2, KGD4, KHDC4, KIAA0513, KIAA0930, KIAA1143, KIAA1958, KICS2, KIF13A, KIF1C, KIF24, KIF2A, KIFC3, KLHL11, KLHL12, KLHL27, KLHL4, KLHL5, KMT2C, KNL1, KNOP1, KRABD4, KREMEN1, KRIT1, LACTB, LAMC1, LAMTOR3, LDHA, LDLR, LHFPL2, LIPT1, LLPH, LOC400499, LONP1, LONP2, LPIN2, LPP, LRCH3, LRP11, LRP4, LRPAP1, LRPPRC, LRRC42, LRRC47, LRRC57, LSR, LUC7L3, LYRM2, LYRM7, LYST, LZIC, MAD2L1, MAFK, MAGT1, MALSU1, MALT1, MANBA, MAP2K2, MAP3K12, MAP4K5, MAPDA, MAPKAPK5, MARCHF2, MATR3, MAVS, MBD3, MBTD1, MCFD2, MCM4, MCM8, MCRIP1, MCRS1, MCUR1, MDM2, MDM4, MDN1, MEAK7, MECP2, MED18, MED21, MED28, MELK, METRN, METTL14, METTL21A, METTL23, METTL2A, METTL2B, METTL4, METTL6, METTL8, MFN1, MFSD11, MGAT4A, MIA2, MIGA1, MILR1, MISO1, MLXIP, MMACHC, MON2, MORN1, MPHOSPH8, MPV17, MRAP, MRC2, MRI1, MRPL30, MRPL42, MRPS10, MRPS17, MRPS21, MRPS23, MRTO4, MSANTD3-TMEFF1, MTDH, MTG2, MTHFR, MTIF2, MTPAP, MTRES1, MTRF1, MVD, MVP, MXRA7, MYADM, MYNN, MYO10, MYO1C, MYO1E, MYO5A, N4BP2L2, NAA40, NAAA, NACC2, NAE1, NAGLU, NAMPT, NAPEPLD, NARF, NASP, NCAPG2, NDC1, NDE1, NDUFAF1, NDUFB7, NDUFS1, NDUFV3, NEK2, NEK9, NEO1, NFAT5, NFKB2, NFS1, NGRN, NIBAN1, NIF3L1, NKIRAS1, NMNAT1, NMRAL1, NMT2, NOCT, NOL9, NOM1, NOPCHAP1, NPLOC4, NQO1, NRDC, NRP1, NSUN3, NT5C2, NUDT3, NUFIP2, NUP155, NUP205, NUP43, NUP93, NUSAP1, NXNL2, NXPE3, OCLN, OGFOD3, OMA1, OPA3, OPTN, ORAI1, ORAI2, ORC2, OSTM1, OXR1, P4HB, PACS1, PADI1, PAG1, PAICS, PAPLN, PATJ, PAWR, PBLD, PCED1B, PCF11, PCM1, PCMTD1, PCNP, PDE7A, PDK1, PDP2, PDS5A, PEBP1, PEX1, PEX11A, PEX13, PEX2, PEX26, PGAM5, PGBD4, PGD, PGK1, PGPEP1, PGS1, PHACTR4, PHAX, PHC3, PHF20, PHLDA3, PHYKPL, PIEZO1, PIGBOS1, PIGM, PIP4K2B, PIP5K1A, PKD2, PLA2G12A, PLAC8, PLCB4, PLEKHA2, PLPP5, PLS3, PLXDC2, PML, PMS2, PNN, PNPO, POFUT1, POGZ, POLG2, POLH, POLQ, POLR1A, POLR1B, POLR1E, POLR2D, POLR3C, POPDC1, PPAT, PPIA, PPIL2, PPIL3, PPME1, PPP1R12B, PPP1R3B, PPP2R1A, PRKAR1B, PRKAR2A, PRKCSH, PRKX, PRORP, PRPF3, PRR11, PRR13, PRXL2A, PSMA1, PSMA5, PSMA8, PSMB2, PSMD11, PSMD12, PSME3IP1, PSPH, PTCHD4, PTER, PTGES, PTGES3, PTGR1, PTGR2, PTPN14, PTPN2, PTPRM, PTPRS, PUM2, PURB, PUS7L, PVR, PXMP4, PYGO1, QPRT, RAB22A, RAB2B, RABEP1, RABEPK, RABGEF1, RABL2A, RAD1, RAD18, RAD23B, RANBP10, RAP1B, RAP2B, RAPH1, RARS2, RASSF1, RB1, RBBP9, RBL1, RBL2, RBM28, RBM34, RBM39, RBM48, RBM5, RBM6, RBM8A, RBSN, RC3H1, RCAN3, REV1, RFC2, RFWD3, RHBDD1, RHBDD2, RHBDD3, RHEX, RHOT1, RIF1, RIN2, RINT1, RIPK2, RMC1, RMDN1, RNASEH1, RNF114, RNF115, RNF121, RNF141, RNF144B, RNF19A, RNF207, RNF213, RNF4, RNF41, RNF7, RP1, RPAP2, RPGRIP1L, RPL13A, RPL14, RPL23, RPL27A, RPL30, RPL34, RPL37A, RPL7L1, RPP14, RPS18, RPS19, RPS24, RPS9, RPSA, RSBN1L, RSL1D1, RSPH3, RTL8B, RTN3, SACM1L, SAMD5, SANBR, SAP18, SAR1A, SAR1B, SBF2, SC5D, SCIN, SCO1, SDE2, SDHAF4, SDHC, SEMA4B, SENP5, SEPSECS, SEPTIN2, SEPTIN7, SERBP1, SERTAD1, SETD2, SETDB1, SETX, SF3B3, SFPQ, SFT2D2, SGTB, SH3BP2, SHCBP1, SHLD2, SHMT1, SIDT2, SKA1, SLC16A4, SLC16A5, SLC16A7, SLC17A5, SLC1A5, SLC25A12, SLC25A16, SLC25A3, SLC25A37, SLC25A51, SLC26A2, SLC30A4, SLC30A5, SLC33A1, SLC35A3, SLC35D1, SLC35D4, SLC35E1, SLC35E2B, SLC35E3, SLC35F5, SLC35F6, SLC37A3, SLC38A10, SLC39A10, SLC43A2, SLC47A1, SLC47A2, SLC60A2, SLC66A1, SLC7A11, SLC9A7, SLFN11, SMAD9, SMARCD2, SMPD4, SMYD4, SNAP29, SNAPC1, SNAPC5, SNF8, SNRNP40, SNRPD1, SNRPD2, SNRPD3, SNTA1, SNTB2, SNX1, SNX25, SNX5, SOAT1, SOCS7, SOD2, SP100, SPAG9, SPATA18, SPC24, SPCS3, SPDYE3, SPECC1, SPG11, SPG7, SPPL2A, SPRING1, SPTLC1, SPTLC3, SQSTM1, SRFBP1, SRP14, SRP9, SSH1, SSR1, SSR3, ST3GAL2, ST7L, STAM, STAMBP, STAT1, STEEP1, STK32B, STK4, STRIP2, STRN4, STT3A, STX18, STX2, SUGT1, SULT1C2, SUMF2, SYAP1, SYT11, SZT2, TADA2A, TAF1D, TAF6, TAF8, TAF9B, TANGO2, TAPBP, TARDBP, TATDN1, TBC1D1, TBC1D5, TBL2, TCAIM, TCEANC2, TCF12, TCTA, TEKTIP1, TEP1, TFDP2, TFPI, THBS3, THEM4, THOC3, TIGD5, TIMM50, TIPE1, TK1, TKT, TM9SF4, TMED4, TMED5, TMEM106A, TMEM120B, TMEM127, TMEM130, TMEM14B, TMEM165, TMEM170A, TMEM192, TMEM41B, TMEM59, TMF1, TMOD3, TMPO, TMT1A, TNFRSF10A, TNPO1, TOMM20, TOMM7, TOP3A, TOP6BL, TOR1AIP2, TP53, TPM4, TPRA1, TPST2, TRAF6, TRAM1, TRAP1, TRAPPC3, TRIM24, TRIM38, TRIM56, TRIM65, TRIR, TRMT10B, TRMT2B, TRMT9B, TRPC3, TRPC4AP, TRUB2, TSEN2, TSEN54, TSLIG1, TSPAN10, TTI1, TTL, TUBA1C, TUBB6, TULP3, TUSC3, TXN, TXNDC15, TXNRD1, TYW1, UACA, UBA52, UBAP1, UBAP2L, UBE3C, UBE4B, UBR4, UBTF, UBXN2A, UBXN7, UCHL1, UGDH, UGGT1, UMAD1, UPF3A, UPP1, UQCR11, UQCRB, URGCP, USO1, USP1, UTP25, UVSSA, VAMP3, VCAN, VHL, VMAC, VPS13A, VPS39, VPS41, VPS4A, VPS53, VTA1, VTI1A, WAC, WASHC2C, WASHC5, WDR12, WDR45B, WDR73, WWOX, XIAP, XPNPEP3, XPO1, XPOT, XRCC2, YIPF4, YJU2B, YRDC, YWHAB, ZBTB25, ZBTB3, ZBTB35, ZBTB37, ZFP14, ZFYVE16, ZGRF1, ZMYM1, ZMYND11, ZNF101, ZNF106, ZNF121, ZNF124, ZNF140, ZNF141, ZNF142, ZNF143, ZNF160, ZNF234, ZNF248, ZNF264, ZNF268, ZNF276, ZNF28, ZNF283, ZNF320, ZNF329, ZNF343, ZNF347, ZNF383, ZNF394, ZNF395, ZNF398, ZNF417, ZNF426, ZNF429, ZNF432, ZNF438, ZNF440, ZNF497, ZNF500, ZNF519, ZNF543, ZNF544, ZNF552, ZNF557, ZNF562, ZNF570, ZNF587, ZNF587B, ZNF611, ZNF616, ZNF621, ZNF623, ZNF639, ZNF655, ZNF66, ZNF696, ZNF721, ZNF773, ZNF776, ZNF780B, ZNF808, ZNF83, ZNF839, ZNF880, ZNG1B, ZSCAN21, ZSCAN30, ZSWIM1, ZYG11A, ZYG11B

Column: mmc3.xlsx-EDB-2-24h-RefSeq_git
Caption: Table S2: Substitutions observed in the host cellular transcriptome (mock and infected with SARS-CoV-2 variants)
Genes (324): ABCB7, ACOX1, ADORA2B, AFG2A, AHR, AJUBA, AKAP1, AKR1B10, AKT3, ANAPC16, ANGEL2, AP1S3, APBA3, APBB2, APOBEC3C, APOL1, APOL6, ARL6IP5, ARLN, ARSD, ARSK, ATG10, ATG12, AURKA, B4GALT7, BNIP2, BPNT1, C11orf58, C15orf40, C17orf58, C1RL, C6orf141, CALM1, CAPN7, CASP10, CASP8, CBX5, CC2D1B, CCT6A, CD44, CD70, CENPA, CENPI, CENPN, CFAP418, CFLAR, CGAS, CHEK1, CLMP, CMC2, CNOT2, COG3, COG7, COX15, COX18, CPNE1, CPSF3, CRCP, CTSB, CTSS, CWF19L1, CYP20A1, DCAF16, DDX6, DFFA, DHFR, DNAJC24, DPY19L4, EEF1AKMT2, EEF2K, EIF2AK2, EIF2S3, ERAP1, EXOSC2, EXOSC6, F11R, F2RL1, FAABTP, FAHD1, FAM161B, FAM177A1, FAM20B, FCF1, FNTA, FOXK1, G3BP1, GAS2L3, GATC, GATD1, GBP3, GBP4, GINM1, GINS1, GJC1, GLS, GNB4, GNE, GNL3L, GNPNAT1, GOLGA3, GSR, GTF2H3, H2AZ2, HAPSTR1, HAUS2, HEATR3, HERC4, HILPDA, HINT2, HIP1, HP1BP3, HSBP1, HYCC2, ICMT, IFIT1, INIP, INPP5B, ITPR2, KIAA0930, KIAA1143, KIAA1191, KIF1C, KIF2A, KIFC3, KLHL27, KNL1, LAMC1, LEMD2, LMAN1, LONP2, LRRC37B, LRRC42, LY6E, LYST, LZIC, MACF1, MAD2L1, MAGT1, MARCHF2, MAVS, MCM4, MCRIP1, MCRS1, MDM2, MDM4, MED18, MELK, METTL2B, METTL6, MFN1, MILR1, MRPL30, MRPS10, MRPS23, MRTO4, MTDH, MX1, MXRA7, NDE1, NDUFS1, NEU3, NFATC2IP, NGRN, NIBAN1, NISCH, NMRAL1, NOCT, NOL9, NT5C2, NUP155, NUP43, NXPE3, OAS3, ORAI2, OSGEPL1, OSTM1, OTUD7B, PAICS, PAK1IP1, PAWR, PCLAF, PECR, PEX13, PEX26, PFDN5, PGAM5, PGK1, PHACTR4, PHAX, PHC3, PIGBOS1, PLEKHA2, PLXDC2, PML, PNPO, POLR1A, POLR2D, PPIA, PRKAR1B, PRKAR2A, PRKCE, PRKCSH, PRORP, PRR11, PRXL2A, PSMB2, PSMD12, PSME3IP1, PSPH, PTER, PTPN14, PUS7L, RAB2B, RB1, RBBP9, RBM39, RBSN, RFWD3, RIGI, RIOK3, RNASEH1, RNF115, RNF213, RNFT2, RPL23, RPL37A, RPL7L1, RPS19, RUNDC1, SAMD5, SAMD8, SBNO1, SCAF11, SDE2, SDHAF4, SEMA4B, SERBP1, SETX, SF3B3, SFT2D2, SGTB, SH3BP2, SLC11A2, SLC25A32, SLC25A51, SLC26A2, SLC31A1, SLC35A3, SLC35E1, SLC35E2B, SLC35E3, SLC35F5, SLC66A1, SLC9A7, SNRPD3, SOAT1, SOD2, SON, SPAG9, SPC24, SPCS3, SPECC1, SPPL2A, SRFBP1, SRP9, SSR3, ST3GAL2, STAM, STEEP1, STK4, STRIP2, STX2, SYAP1, TAF1D, TAF8, TAF9B, TAPBP, TCF12, TEKTIP1, THEM4, TMEM127, TMEM14B, TMEM170A, TMEM184C, TMEM192, TMPO, TNFRSF9, TOR1AIP2, TOR1B, TRIM56, TRIM65, TRUB2, TSLIG2, TXNDC15, UBTF, UBXN2A, UGGT1, UTP25, VEZF1, VHL, VMAC, VPS41, XIAP, XPOT, XRCC2, XTBD1, YIPF4, YWHAB, ZBTB41, ZMYND11, ZMYND8, ZNF121, ZNF124, ZNF28, ZNF329, ZNF354A, ZNF394, ZNF587, ZNF587B, ZNF639, ZNF655, ZNF701, ZNF841, ZYG11B

Column: mmc3.xlsx-EDB-a-1-24h-RefSeq_git
Caption: Table S2: Substitutions observed in the host cellular transcriptome (mock and infected with SARS-CoV-2 variants)
Genes (588): AAK1, ACBD4, ACER3, ACO1, ACOX1, ACTN4, ADAM10, ADAT1, ADORA2B, AGO3, AHR, AJUBA, AKR1B10, AKT3, ALDH7A1, AMZ1, ANAPC16, ANKRD10, AP1S3, AP5B1, APC2, APOBEC3C, APOL6, ARHGAP26, ARIH2, ARL6IP5, ARPC1A, ARSD, ASPH, ATF7IP, ATG10, ATG12, ATG13, ATG14, ATL3, AUH, AVL9, BABAM2, BCL10, BDP1, BNIP2, BPNT1, BRI3BP, C11orf58, C15orf40, C17orf58, C17orf67, C1RL, C6orf141, CALM1, CASP10, CASP8, CBFA2T2, CBR4, CBX5, CC2D1B, CCDC125, CCDC183, CCDC198, CCNB1, CCNYL1, CD46, CD70, CDC42BPA, CDH13, CDK10, CDKL1, CDKL3, CEBPG, CENPN, CEP104, CEP170, CEP89, CES4A, CFI, CFLAR, CGAS, CHEK1, CHFR, CIBAR1, CLMP, CLN8, CLTC, CMC2, COX15, COX18, CPSF2, CPSF3, CRCP, CREB1, CREB5, CTDSPL2, CTSB, CTSS, CUX1, CWF19L1, CYP20A1, DCAF16, DCLRE1C, DCTN5, DDB2, DDI2, DDX46, DDX6, DESI1, DFFA, DHDDS, DHFR, DHODH, DHTKD1, DIAPH2, DIS3L, DLC1, DNAAF5, DNAJC21, DNAJC22, DNAJC24, DNAL1, DNM1, DNM1L, DPY19L4, DTWD2, EEF1D, EEF2K, EGFR, EHD1, EIF2AK2, ELK4, ELN, ELOVL5, EMP2, ENOSF1, ENTPD4, ERAP1, ERI1, EVC, EXOSC2, EXOSC6, F11R, FAABTP, FAM168B, FAM171A1, FAM20B, FAM3C, FBXL18, FBXL20, FBXW2, FBXW8, FCF1, FIGN, FKBP14, FN1, FNTA, FOXJ3, FOXK1, FOXRED2, FTO, GANAB, GAS2L3, GATC, GATD1, GBP3, GBP4, GCFC2, GCNT3, GFPT1, GGA2, GGCX, GINS1, GJC1, GK5, GLB1L, GLS, GMPS, GNB1, GNB4, GNE, GNL3L, GNPNAT1, GOLGA3, GON4L, GPATCH2, GPATCH2L, GRSF1, GSR, GTF2H1, GTF2H2, GTF2H3, GTF2IRD1, GTPBP10, GXYLT2, H2AZ2, H6PD, HADHB, HAPSTR1, HAUS2, HEATR3, HERC4, HERPUD1, HERPUD2, HINT2, HIPK2, HNRNPA1L2, HOOK3, HP1BP3, HRH1, HSPA4L, HSPD1, HUS1, HYCC2, IBA57, ICMT, IFIT1, IFNAR1, IFNAR2, IKBIP, IL17RB, INIP, INPP5B, IRAK4, IRGQ, ITCH, ITGA3, ITGAV, ITPR2, JPT2, KAT8, KIAA0930, KIAA1143, KIF13A, KIF1C, KIF2A, KIFC3, KLHL11, KLHL27, KNL1, KNOP1, KRIT1, LAMC1, LIPT1, LMTK2, LONP2, LPP, LRCH3, LRRC42, LRRC57, LYRM2, LYRM7, LYST, LZIC, MAD2L1, MAGT1, MALT1, MAP2K6, MAP4K5, MATR3, MAVS, MBD3, MBD5, MCM4, MCRIP1, MCRS1, MCUR1, MDM2, MDM4, MEAK7, MED18, MED28, MELK, METTL21A, METTL2A, METTL2B, METTL6, METTL8, MGAT4A, MILR1, MMACHC, MORN1, MPHOSPH8, MPV17, MRC2, MRI1, MROH1, MRPL30, MRPL42, MRTO4, MTCL2, MTDH, MTPAP, MXRA7, MYADM, MYO1C, MYO5A, NAAA, NACC2, NAV3, NCBP1, NDE1, NDUFS1, NDUFV3, NEK2, NF2, NFIB, NGRN, NIBAN1, NIF3L1, NISCH, NKIRAS1, NMNAT1, NMRAL1, NMT2, NOCT, NOL9, NOM1, NOSIP, NPLOC4, NRP1, NSUN3, NUCKS1, NUP155, NUP43, NXPE3, OGA, OPA3, OPTN, ORAI1, ORAI2, ORC2, OSGEPL1, OSTM1, OTUD7B, P4HB, PACRGL, PACS1, PAICS, PAK3, PAPLN, PARD6B, PATJ, PCGF3, PCYT1A, PDP2, PECR, PEX1, PEX13, PEX26, PFAS, PFDN2, PGAM5, PGPEP1, PGS1, PHACTR4, PHAX, PHC3, PHLPP2, PIGV, PIK3C2A, PIP4K2B, PLEKHA1, PLEKHA2, PLXDC2, POLH, POLK, POLR1A, POLR1E, POLR2D, POM121, PPIA, PPP4R1, PRKAR2A, PRKCSH, PROSER3, PRR11, PRXL2A, PSD3, PSMA8, PSMB2, PSMD12, PSME3IP1, PSPH, PTER, PTGR1, PTPN14, PUM2, PURB, PUS7L, PVR, PXMP4, QPRT, QRSL1, RAB2B, RABGEF1, RAD1, RARS2, RB1, RBBP8, RBBP9, RBM19, RBM5, RBM8A, RBSN, RFC2, RHBDD1, RHEX, RIF1, RIGI, RNASEH1, RNF115, RNF213, RNF7, RPL23, RPL27A, RPL30, RPL37A, RPL7L1, RPS19, RSPH3, SAMD5, SANBR, SBNO1, SDE2, SDHAF4, SDHC, SEC16A, SEC24D, SEMA4B, SENP6, SEPTIN2, SERBP1, SERTAD1, SETD2, SETX, SF3B3, SFPQ, SFT2D2, SFXN1, SGO1, SGTB, SH3BP2, SHC1, SHLD2, SLC16A7, SLC17A5, SLC25A16, SLC25A3, SLC25A32, SLC25A37, SLC25A51, SLC26A2, SLC31A1, SLC35A3, SLC35D4, SLC35E1, SLC35E2B, SLC35E3, SLC35F5, SLC39A11, SLC4A2, SLC66A1, SLC9A7, SMC5, SMPD4, SNAP23, SNAP29, SNAPC1, SNRPD1, SNRPD3, SNTB2, SNX1, SNX21, SNX5, SOAT1, SOD2, SPAG9, SPC24, SPCS3, SPECC1, SPG7, SPPL2A, SPRING1, SPTLC2, SQSTM1, SRFBP1, SRP14, SRP9, SSH1, SSR1, SSR3, ST3GAL2, STAM, STEEP1, STK4, STMP1, STRIP2, SUGT1, SULT1C2, SYAP1, TADA2A, TAF15, TAF6, TAF9B, TAOK1, TARDBP, TBL1XR1, TBXAS1, TCF12, TEKTIP1, TFDP2, TFE3, TGOLN2, TMED4, TMEM127, TMEM14B, TMEM170A, TMEM192, TMEM44, TMOD3, TMPO, TMT1A, TNFRSF9, TOR1AIP2, TRA2B, TRAF5, TRIM38, TRIM56, TRIM65, TRMT2B, TRNP1, TRUB2, TSLIG1, TTI1, TTL, TXNDC15, UBA3, UBAP2L, UBE3C, UBTF, UBXN7, UGGT1, UNK, UPP1, USP32, USP34, USP6NL, VEZF1, VHL, VPS41, VPS4A, WDR12, WDR26, WDR59, WIPF1, XIAP, XPNPEP3, XPOT, XRCC2, YIPF4, YWHAB, YWHAZ, ZBTB11, ZBTB20, ZBTB40, ZKSCAN1, ZMYM1, ZMYND11, ZNF101, ZNF107, ZNF121, ZNF124, ZNF277, ZNF337, ZNF346, ZNF347, ZNF468, ZNF562, ZNF587, ZNF587B, ZNF621, ZNF639, ZNF652, ZNF655, ZNF687, ZNF714, ZNF717, ZNF718, ZSWIM1, ZYG11A, ZYG11B

Column: mmc3.xlsx-Ctrl48h-RefSeq_git
Caption: Table S2: Substitutions observed in the host cellular transcriptome (mock and infected with SARS-CoV-2 variants)
Genes (1052): AAK1, AASDH, AASS, ABCA5, ABCC3, ABHD15, ABHD18, ABRAXAS1, ACER3, ACO1, ACOT8, ACOT9, ACOX1, ACSS3, ADAM19, ADAP2, ADAT1, ADCY9, ADD1, ADGRF1, ADORA2B, ADSL, AFG2A, AFG3L2, AGO3, AHR, AJUBA, AK3, AKAP1, AKR1B10, AKR1C1, AKR1C2, AKR1C3, AKT3, ALPK1, AMZ1, ANAPC11, ANAPC16, ANAPC7, ANKRA2, ANKRD10, ANKRD26, ANKRD36, ANKS6, ANXA4, ANXA7, ANXA9, AP1G1, AP1S3, AP2A1, AP4S1, AP5B1, AP5S1, AP5Z1, APC2, APOBEC3C, APOBEC3G, APOL1, APOL6, APOOL, APTX, ARHGAP26, ARHGEF9, ARL6IP5, ARMC9, ARPC1A, ARRDC1, ARSD, ARSL, ATG10, ATG12, ATG14, ATP5MC2, ATXN2L, ATXN3, AUH, AURKA, AVL9, AZIN1, B3GALNT2, B3GALT9, BABAM1, BACE2, BCL2L13, BIRC6, BIVM, BKGD, BNIP2, BPNT1, BRAF, BRI3BP, BTD, BYSL, C11orf58, C15orf40, C17orf58, C17orf67, C19orf12, C1RL, C1orf159, C3, CA13, CADPS2, CALCOCO2, CALM1, CAND1, CANX, CASP10, CASP8, CATSPER3, CBX5, CC2D1B, CCDC125, CCDC198, CCDC24, CCDC66, CCDC80, CCNB1, CCNB2, CCNG1, CCNYL1, CCT6A, CD164, CD24, CD44, CD46, CD70, CDC40, CDC5L, CDC6, CDK10, CDKL1, CDKL2, CENPI, CENPN, CEP104, CEP135, CEP70, CEP78, CEP89, CEP97, CERS4, CERS5, CFAP418, CFB, CFLAR, CGAS, CHAF1A, CHEK1, CHP1, CIZ1, CLCC1, CLCN2, CLIP4, CLMP, CLN8, CLPB, CLPX, CLTC, CMC2, CNST, COA8, COG1, COG3, COG5, COLEC10, COPG1, COPS5, COQ4, COX18, COX7A2, COX7B, CPSF3, CRCP, CRIM1, CRPPA, CRYZL1, CSE1L, CSNK1A1, CSTPP1, CTDSPL2, CTSA, CTSB, CTSS, CWF19L1, CYB561D2, CYB5A, CYBC1, CYCS, CYP20A1, CYP2U1, CYRIB, D2HGDH, DAP3, DBT, DCAF16, DCAF8, DCLRE1C, DCP1A, DCTN2, DCTN5, DDX52, DDX6, DENND10, DESI1, DFFA, DFFB, DGLUCY, DHDDS, DHFR, DHFR2, DHODH, DHTKD1, DHX34, DHX9, DLC1, DMAC2L, DMC1, DMGDH, DNAAF5, DNAJB6, DNAJC21, DNAJC22, DNAJC24, DNAL1, DNM1, DPY19L3, DPY19L4, DRC8, DRC9, DSE, DSEL, DTWD2, DYRK3, EARS2, ECI1, EEF1D, EFCAB11, EFCAB5, EHD1, EIF2A, EIF2AK2, EIF2S3, ELN, ELP2, ELP3, EMC2, EMC3, EMP2, ENAH, ENDOV, ENG, ENSA, ENTPD4, ERCC1, ERCC6L2, ERGIC2, EXOC8, EXOG, EXOSC6, EXT2, F11R, FAABTP, FAM114A1, FAM161B, FAM168B, FAM20B, FANCL, FBXL12, FBXL18, FBXL20, FBXL4, FBXO11, FBXO25, FBXO31, FBXO34, FBXW10B, FBXW7, FBXW8, FCF1, FGD6, FHL2, FITM2, FKBP14, FKTN, FN1, FNTA, FOXK1, FOXK2, FOXRED2, FRMD8, FYTTD1, GABPB2, GART, GAS2L3, GATC, GATD1, GBP3, GBP4, GCC2, GCFC2, GCN1, GCNT2, GCNT3, GDAP2, GDF15, GDPD1, GFOD2, GGA2, GGCX, GGNBP2, GIGYF2, GINM1, GINS1, GINS2, GJC1, GK5, GLS, GMPS, GNA13, GNB1, GNB4, GNE, GNL3L, GNPNAT1, GOLGA1, GOLGA3, GON4L, GOSR1, GPALPP1, GPATCH2, GPBP1, GPN2, GPR157, GRSF1, GSK3A, GSR, GTF2H2, GTF2H3, GTF2I, GTPBP10, GULP1, GXYLT2, H2AZ2, H6PD, HACD1, HADHB, HAPSTR1, HAUS2, HAVCR1, HDIP1, HEATR1, HEATR3, HECTD1, HELZ2, HERC4, HFE, HIGD1A, HILPDA, HINT1, HINT2, HLCS, HNRNPA1L2, HOOK3, HP1BP3, HSBP1, HSD17B11, HSF1, HSPA12A, HSPA4L, HSPD1, HSPG2, HUS1, HYCC2, ICE2, ICMT, IDH2, IFI16, IFIT1, IFNAR1, IFNAR2, IFT22, IFT56, IGFBP7, IGFN1, IKBIP, IL17RB, ILRUN, INIP, INPP5B, INTS11, INTS4, IQCB1, IRAK4, IRGQ, ITFG1, ITGA3, ITGAV, ITGB1BP1, ITGB5, ITM2B, ITPR2, IVD, JMJD6, JPT1, JRK, KANSL1L, KAT7, KAT8, KATNBL1, KAZN, KBTBD2, KCP, KHDC4, KIAA0232, KIAA0930, KIAA1143, KICS2, KIF1B, KIF1C, KIF2A, KIF3A, KIF3B, KIRREL1, KLF8, KLHL11, KLHL27, KLHL42, KLHL5, KMT2E, KNL1, KNOP1, KRABD2, KRABD4, KRCC1, KRIT1, KRTCAP2, L2HGDH, LAMA3, LAMC1, LAMTOR3, LARS1, LATS1, LDHA, LDLR, LNPK, LONP2, LPGAT1, LPP, LRCH3, LRRC42, LRRC57, LSG1, LSM11, LYPLA1, LYRM2, LYRM7, LYST, LZIC, LZTS2, MAD2L1, MAGT1, MALT1, MAML1, MAP3K12, MAP4K5, MAPDA, MAPKAPK5, MATR3, MAVS, MBD3, MBTD1, MCFD2, MCM4, MCRIP1, MCRS1, MCUR1, MDM2, MDM4, MEAF6, MEAK7, MECP2, MED13, MED13L, MED15, MED18, MED28, METTL14, METTL16, METTL21A, METTL23, METTL2A, METTL2B, METTL6, METTL8, MFN1, MFSD11, MGAT4A, MILR1, MIS12, MMADHC, MMS19, MOCS3, MORN1, MPDZ, MPHOSPH8, MPRIP, MRC2, MRE11, MRI1, MRPL30, MRPL42, MRPL52, MRPS10, MRPS21, MRPS23, MRTO4, MSANTD2, MSANTD3-TMEFF1, MSH3, MTDH, MTPAP, MTRES1, MVP, MYADM, MYO1E, N4BP2, N4BP2L2, NAA50, NAAA, NACC2, NBEAL1, NCBP1, NDE1, NDUFB1, NDUFB7, NDUFS1, NDUFV3, NEK2, NFATC2IP, NFE2L2, NFIB, NFS1, NGRN, NHEJ1, NIBAN1, NIF3L1, NISCH, NIT2, NKIRAS1, NMNAT1, NMRAL1, NMT2, NNMT, NOCT, NOL9, NOM1, NOSIP, NPLOC4, NPM1, NQO1, NR1H4, NRP1, NSL1, NSUN3, NT5C2, NT5C3B, NUBP2, NUCKS1, NUDT5, NUFIP2, NUP133, NUP155, NUP205, NUP42, NUP43, NXPE3, OGFOD3, OPA3, ORAI1, ORAI2, ORAI3, ORC2, OSGEPL1, OSTM1, OTUD4, OXR1, PACS1, PADI1, PAICS, PAK2, PAPLN, PARD3B, PARD6B, PATJ, PAWR, PCLAF, PCNX4, PDCD7, PDP2, PEBP1, PEX1, PEX13, PEX2, PEX26, PFDN5, PGAM5, PGPEP1, PGS1, PHACTR4, PHAX, PHC3, PHF14, PHF20, PHF7, PHLDA3, PIGBOS1, PIGX, PIP4K2B, PIP5K1C, PITPNA, PLA2G12A, PLCE1, PLEKHA2, PLEKHG6, PLPP2, PLPP5, PLS3, PLXDC2, PML, PMS2, POC5, POFUT2, POGZ, POLG2, POLH, POLM, POLR1A, POLR1B, POLR1E, POLR2D, POLR2J3, POLR3D, POPDC1, PPARG, PPIA, PPP1R12B, PPP3CC, PPP6R2, PREPL, PRKAR1B, PRKAR2A, PRKCSH, PRORP, PRPF4, PRR11, PRXL2A, PSMA8, PSMB2, PSMD11, PSMD12, PSMD14, PSMD7, PSME3IP1, PSPH, PTCHD4, PTER, PTGES, PTGR1, PTK2, PTPN11, PTPN14, PTPRH, PTPRJ, PUS7L, PVR, PXMP4, QPRT, RAB21, RAB2B, RAB39A, RABEPK, RABGEF1, RAD1, RAD23B, RANBP10, RAP1B, RARS2, RB1, RBBP8, RBBP9, RBM39, RBM4, RBM6, RBM8A, RBSN, RCAN3, RFC2, RFWD3, RGS17, RHBDD1, RHEX, RHOA, RIC8A, RIF1, RILPL1, RIN2, RNASEH1, RNF114, RNF115, RNF149, RNF168, RNF19A, RNF207, RNF213, RPGRIP1L, RPL13, RPL13A, RPL23A, RPL24, RPL27A, RPL30, RPL34, RPL37, RPL37A, RPL7L1, RPP14, RPS19, RPS20, RPS6KA5, RPS8, RPSA, RSBN1L, RSL1D1, RSPH3, S100A13, S100PBP, SAMD5, SANBR, SAR1A, SCGB1A1, SCIN, SCN8A, SDC2, SDE2, SDHAF4, SEC14L1, SEMA3C, SEMA4B, SERBP1, SERINC3, SERINC5, SERPINH1, SERTAD1, SETD2, SETX, SF3B3, SFT2D2, SGTB, SH3BP2, SHC1, SHCBP1, SHLD2, SHROOM2, SHTN1, SIRT1, SKA1, SLC11A2, SLC16A7, SLC17A5, SLC25A16, SLC25A3, SLC25A32, SLC25A51, SLC26A2, SLC2A10, SLC30A9, SLC33A1, SLC35A3, SLC35D2, SLC35D4, SLC35E1, SLC35E2B, SLC35E3, SLC35F5, SLC37A3, SLC39A11, SLC43A2, SLC47A2, SLC4A2, SLC60A2, SLC66A1, SLC9A7, SMAD3, SMAD9, SMPD4, SMURF2, SMYD4, SNAPC1, SND1, SNRPD1, SNRPD3, SNTB2, SNUPN, SNX1, SNX14, SNX5, SOAT1, SOD2, SPACA6, SPACA9, SPAG9, SPATA33, SPC24, SPCS3, SPDYE3, SPECC1, SPG11, SPG7, SPOP, SPPL2A, SPRING1, SPRYD7, SPTLC1, SQSTM1, SRFBP1, SRP14, SRP9, SRSF4, SSH1, SSR1, SSR3, ST3GAL2, STAM, STAM2, STAT1, STEEP1, STK38, STK4, STKLD1, STRIP2, STX2, STXBP4, SULT1A1, SULT1C2, SUMF2, SUMO2, SYAP1, SYNGR2, SYTL4, TADA2A, TAF1D, TAF8, TANGO2, TAPBP, TARDBP, TATDN1, TBL1XR1, TCF12, TCFL5, TCTA, TEKTIP1, TEP1, TFDP2, TGIF1, THEM4, THOC5, TIGD5, TIMM29, TIMM50, TIPE1, TIPIN, TK1, TKT, TLCD2, TMED4, TMEM106A, TMEM120B, TMEM127, TMEM14B, TMEM161A, TMEM170A, TMEM192, TMEM223, TMEM33, TMEM44, TMEM59, TMEM87A, TMOD3, TMPO, TMT1A, TMTC1, TNFRSF11B, TNPO1, TNS3, TOM1L1, TOMM20L, TOMM70, TOP3A, TOR1AIP2, TOR1B, TOX4, TPMT, TPST2, TPT1, TRA2B, TRAF5, TRAF6, TRDMT1, TRIM38, TRIM5, TRIM56, TRIM65, TRIR, TRMT10B, TRMT2B, TRUB2, TSLIG1, TSLIG3C, TSTD3P, TTC21B, TTI1, TUBB6, TUBGCP5, TULP3, TXNDC15, TXNL4A, TXNRD1, TYRO3, TYW5, UACA, UBAP1, UBE3C, UBTF, UBXN2A, UBXN7, UCHL1, UEVLD, UGCG, UGDH, UGGT1, UNK, UPF3A, UPP1, UQCRC2, UTP23, UTP25, UTP6, VAMP3, VEGFB, VHL, VMAC, VNN2, VPS13D, VPS35, VPS41, VPS4A, VPS54, VSIG10, VTI1A, WASHC2A, WDR12, WDR6, WDR73, WDR74, WDR88, WWC3, WWOX, XIAP, XPNPEP3, XPOT, XRCC2, XRCC6, YEATS2, YIPF4, YJU2B, YWHAB, ZBED8L, ZBTB25, ZBTB3, ZBTB8A, ZC3H6, ZCCHC7, ZDBF2, ZDHHC16, ZDHHC21, ZFP64, ZFYVE16, ZMYM1, ZMYND11, ZNF101, ZNF121, ZNF124, ZNF141, ZNF234, ZNF250, ZNF264, ZNF266, ZNF268, ZNF276, ZNF28, ZNF320, ZNF329, ZNF337, ZNF347, ZNF382, ZNF394, ZNF395, ZNF417, ZNF426, ZNF43, ZNF432, ZNF436, ZNF440, ZNF480, ZNF496, ZNF500, ZNF517, ZNF526, ZNF527, ZNF528, ZNF529, ZNF543, ZNF552, ZNF557, ZNF562, ZNF570, ZNF573, ZNF587, ZNF587B, ZNF611, ZNF620, ZNF621, ZNF639, ZNF652, ZNF655, ZNF668, ZNF669, ZNF7, ZNF714, ZNF724, ZNF780B, ZNF791, ZNF808, ZNF813, ZNF83, ZNRF3, ZSCAN21, ZSCAN31, ZSWIM1, ZXDC, ZYG11B
